Source: Rummagene, which extracts columns of genes from supplementary tables. Genes are given as human symbols even where the study used another organism, and not in the table's order.

Genes (8): BCAN CNTN5 GPC5 NCAN NGF SIGLEC1 SPOCK1 VWC2
Column: 41598_2025_Article_99735.nxml-Table_2-Acute-phase

Genes (6): GPC5 NCAN NGF SIGLEC1 SPOCK1 VWC2
Column: 41598_2025_Article_99735.nxml-Table_2-3-month

Genes (8): BCAN CD200R1 HAGH NCAN NGF NMNAT1 SIGLEC1 VWC2
Column: 41598_2025_Article_99735.nxml-Table_2-7-year

Genes (6): BCAN CLEC10A HAGH NGF NMNAT1 SIGLEC1
Column: 41598_2025_Article_99735.nxml-Table_2-Unnamed_4

Genes (74): ACVRL1 ASAH2 BCAN CADM3 CD200 CD200R1 CD300C CD300LF CD38 CDH3 CDH6 CLEC10A CLEC1B CNTN5 CPA2 CPM CRTAM CSF2RA CTSC CTSS DDR1 DRAXIN EDA2R EFNA4 EPHB6 EZR FLRT2 FRZB GDNF GFRA3 GPC5 GZMA HAGH JAM2 KYNU LAIR2 LAT LAYN LXN MANF MATN3 MDGA1 MSR1 NAAA NBL1 NCAN NGF NMNAT1 NRP2 NTRK2 NTRK3 PDGFRA PLXNB1 PLXNB3 PRTG PVR RGMA RGMB ROBO2 RSPO1 SCARA5 SCARB2 SCARF2 SIGLEC1 SMOC2 SMPD1 SPOCK1 TMPRSS5 TNFRSF12A TNFRSF21 TNR UNC5C VWC2 WFIKKN1
Column: 41598_2025_99735_MOESM1_ESM.xlsx-Table_S1-Supplemental_Table_S1_List_of_investigated_proteins; 41598_2025_99735_MOESM1_ESM.xlsx-Table_S5-Supplemental_Table_S5_Linear_regression_results

Genes (91): ACVRL1 ADAM22 ADAM23 ASAH2 BCAN BMP4 CADM3 CD200 CD200R1 CD300C CD300LF CD38 CDH3 CDH6 CLEC10A CLEC1B CNTN5 CPA2 CPM CRTAM CSF2RA CSF3 CTSC CTSS DDR1 DKK4 DRAXIN EDA2R EFNA4 EPHB6 EZR FCRL2 FLRT2 FRZB GDNF GFRA1 GFRA3 GPC5 GZMA HAGH IL5RA JAM2 KYNU LAIR2 LAT LAYN LGALS8 LRPAP1 LXN MANF MATN3 MDGA1 MME MSR1 MSTN NAAA NBL1 NCAN NEFL NGF NMNAT1 NRCAM NRP2 NTRK2 NTRK3 PDGFRA PLXNB1 PLXNB3 PRTG PVR RGMA RGMB ROBO2 RSPO1 SCARA5 SCARB2 SCARF2 SIGLEC1 SIGLEC9 SMOC2 SMPD1 SPOCK1 THY1 TMPRSS5 TNFRSF12A TNFRSF21 TNR ULBP2 UNC5C VWC2 WFIKKN1
Column: 41598_2025_99735_MOESM1_ESM.xlsx-Table_S1-Unnamed_3

Genes (21): ACVRL1 BCAN CD300C CDH3 CLEC10A CNTN5 CTSS EDA2R EFNA4 GPC5 HAGH LXN MSR1 NCAN NGF NMNAT1 NTRK3 ROBO2 SIGLEC1 SPOCK1 VWC2
Column: 41598_2025_99735_MOESM1_ESM.xlsx-Table_S6-Supplemental_Table_S6_Linear_regression_results_sensitivity_analyses

Paper: PMC12048571
